Paper: PMC7857729 (part 2 of 3)
Gene lists read by software from the paper's tables and supplementary files (Rummagene). Names were converted to human gene symbols, whatever the organism studied; row order is not kept.

Column: elife-64940-supp4.xlsx-Sheet11-gene
Genes (156): ACLY, ACO2, ACTN3, ACTR3, ADAMTSL2, ADH5, AHSG, ALDH1A1, ALDOC, ANGPTL4, ANOS1, ANPEP, APOA2, APOBEC2, APOC1, APOC4, APOF, APOL1, APOM, ARID1A, ATP6AP1, B2M, BLVRB, BMP3, BSG, C1QA, C1QC, C1RL, C4A, C4BPB, C8G, CANX, CAV1, CCL21, CCN1, CCN5, CD14, CD44, CETP, CFHR2, CFHR5, CFP, CHSY3, CKAP4, CLSTN2, CNN1, CNPY2, CPN1, CPN2, CRP, CYB5R3, DCTN2, DDB1, DEFA3, DPP4, EHD4, ENO3, ENPP1, F10, F11, F13B, F5, F7, F9, FABP4, FAP, FBLN5, FCN2, FIBIN, FKBP10, GALNT16, GC, GFPT1, GLUD1, GMFB, GNB2, GPLD1, H1-5, HABP2, HDGF, HGFAC, HNRNPK, HOXD1, HPR, HSPB1, IFITM3, IGFBP6, IL1RAP, ITGA5, JCHAIN, KCTD12, LAMA2, LAMP1, LAP3, LBP, LCAT, LCP1, LMAN1, LMCD1, LPL, LRG1, LTBP1, MAN1A1, MASP1, MASP2, MDH2, MDK, MFAP4, MPO, MST1, MYH3, MYL6, MYO1C, MYOC, NEO1, NIBAN2, NTN1, NUCB2, OLFML2A, PEPD, PGD, PGM2, PIGR, PKP1, PNP, PPA1, PROZ, PSMB1, PTGDS, PTGFRN, RAB1A, RAB5C, RPL4, RPL8, RPN1, SAA4, SCUBE3, SDCBP, SERPINA10, SERPINA7, SERPINB6, SERPIND1, SET, SHBG, SND1, SOD2, SPTB, SRPX, TPT1, TXNDC5, UBXN10, UNC80, UTRN, VWF, WIF1, XRCC6

Column: elife-64940-supp4.xlsx-Sheet12-gene
Genes (148): A1BG, A2M, AFM, AHSG, AKR7A2, ALB, AMBP, ANGPTL4, ANOS1, APOA1, APOB, APOC1, APOE, APOH, AZGP1, C2, C3, C4BPA, C5, C6, C7, C8A, C8B, C8G, C9, CA3, CALU, CAVIN1, CAVIN3, CCN5, CCT4, CD14, CFH, CFHR1, CFI, CKM, CNDP2, COL12A1, COL14A1, COL15A1, COL6A1, COL6A2, COL6A3, COL9A1, CPB2, CRLF1, CRP, CTSB, ECM1, EHD2, ENO3, ENPP2, EPYC, F11, F2, F5, FBN1, FGA, FGB, FGG, FHL1, FN1, FNDC1, GC, GPLD1, GYG1, HNRNPU, HP, HPX, HRG, HSPA2, IGFALS, IGL, IGLL5, IL17B, ITGAV, ITIH1, ITIH2, ITIH4, KRT16, KRT6C, KRT8, LBP, LCP1, LDB3, LGALS3BP, LMNB2, LTBP4, MASP1, MATN3, MB, MDH1, MMP2, MSMP, MYBPC1, MYH1, MYH2, MYH7, MYL1, MYL11, MYL12A, MYL2, MYOF, NES, ORM1, PAPOLA, PAPSS2, PGLYRP2, PHB1, PLG, POFUT2, PON1, PRG4, PVR, RPN1, RPS19, RSU1, SAA4, SCUBE1, SEMA3A, SERPINA4, SERPINA6, SERPINA7, SERPINC1, SERPIND1, SERPINF1, SERPINF2, SLIT3, SLPI, SPP1, SRPX, SSC5D, SYNCRIP, TF, TIMP3, TNC, TNFAIP6, TNNT3, TNXB, TOR1B, TPM1, TPM2, TTR, TWF2, VEGFA, VIT, VTN, VWF

Column: elife-64940-supp4.xlsx-Sheet13-gene
Genes (38): AKAP12, ANGPTL7, APCS, APOA2, APOC3, ARID1A, BMP3, C1QB, CCT2, CD5L, CGREF1, CLSTN2, DEFA3, F10, F12, F13B, GALNT16, GOT1, GTF3C4, HABP2, HOXD1, HSPA9, ITIH3, KNG1, LMAN1, LRG1, LTBP1, LTF, MRC1, ORM2, RPL23A, S100A8, SCUBE3, SET, SHBG, SULF2, TNNI2, XRCC5

Column: elife-64940-supp4.xlsx-Sheet14-gene
Genes (13): ANXA2, APOA4, ASPN, CFD, COL11A2, COL2A1, COL5A1, COL5A2, F13A1, HHIPL2, HSPG2, MATN2, THBS3

Column: elife-64940-supp4.xlsx-Sheet15-gene
Genes (115): A1BG, AKR1C3, ALDH1A1, ALDOC, AMBP, ANOS1, APCS, APOB, APOC1, APOC2, APOC3, APOE, APOL1, ATP5F1A, ATP5F1B, C4A, C4BPA, C8A, C8G, CA3, CAPZB, CASQ1, CBR1, CCL18, CD14, CD5L, CFHR1, CFI, CKB, CKMT2, COL8A1, COL9A1, COL9A3, CPB2, DCTN2, EEA1, EHD2, ENO3, EPYC, ESD, F12, FABP4, FHL1, GC, GLUD1, GMFB, GPLD1, H1-0, H1-5, HNRNPK, HPR, HRG, HSPA9, HSPB1, HYAL1, IGFALS, IGL, ITGAV, ITIH3, JCHAIN, KLKB1, KNG1, LBP, LGALS1, LGALS3BP, LPL, LRG1, MB, MDH2, MMP2, MST1, MYH1, MYH2, MYL1, MYL11, MYL2, MYL3, MYOZ1, NIBAN2, ORM2, PAPOLA, PDLIM5, PGLYRP2, PON1, PREP, PTN, PYGM, RPL11, RPL4, RPLP2, RPS16, RPS19, RPS20, RPS9, S100A6, SAA4, SEMA3A, SERPINA10, SERPINA6, SERPINF2, SFPQ, SHBG, SLIT3, SOD1, SPON1, TNFAIP6, TNNC1, TNNC2, TNNT1, TNNT3, TPM1, TTR, TUFM, VIT, VTN

Column: elife-64940-supp4.xlsx-Sheet16-gene
Genes (38): AHSG, ANGPTL4, ANPEP, APOA2, APOM, ARID1A, BLVRB, BMP3, C1QA, C1QB, C1QC, CAV1, CFHR2, CLSTN2, CPN2, CRP, F11, F13B, F9, FAP, GALNT16, GNLY, HABP2, HGFAC, HOXD1, IL1RAP, LTBP1, MASP2, MDK, MYO1C, PKP1, PTGDS, SERPINA4, SERPINA7, SRPX, UBXN10, UNC80, XIRP1

Column: elife-64940-supp4.xlsx-Sheet17-gene
Genes (158): A2M, ABI3BP, ACTA2, AFM, AHNAK, ALB, ALDOA, ANG, ANGPTL2, ANXA1, ANXA2, ANXA4, ANXA5, ANXA6, APOA1, APOA4, APOD, APOH, ASPN, ATRN, AZGP1, BGN, C2, C3, C5, C6, C7, C8B, C9, CALM3, CALU, CAVIN1, CCDC80, CD109, CDH1, CHAD, CHADL, CHRDL2, CKM, CLEC3A, CLSTN1, CLU, CNMD, COL11A1, COL11A2, COL12A1, COL14A1, COL15A1, COL1A2, COL2A1, COL3A1, COL5A1, COL5A2, COL6A1, COL6A2, COL6A3, CRYAB, CSPG4, CXCL12, CYTL1, DKK3, DSC3, ECM1, ECM2, EEF1A1, EMILIN1, EMILIN3, ENO1, ENPP2, F13A1, F2, FBN1, FGA, FGB, FGG, FN1, FNDC1, FRZB, GAPDH, H1-2, HAPLN1, HHIPL2, HP, HPX, HSPA1B, HSPG2, HTRA1, HTRA3, IGLL5, IL17B, ITIH1, ITIH2, ITIH4, ITIH5, KRT14, KRT19, KRT8, LAMA5, LDHA, LECT2, LGALS3, LMNA, LOX, LOXL2, LYZ, MATN2, MATN3, MELTF, NID2, ORM1, P4HB, PCOLCE, PCOLCE2, PEBP1, PGAM1, PGK1, PKM, PLG, POSTN, PPIA, PPIB, PRDX1, PRG4, PYGB, QSOX1, RBP4, RCN3, RNASE3, RNASE4, S100A1, SCUBE1, SEMA3C, SERPINA1, SERPINA5, SERPINC1, SERPIND1, SERPINE1, SERPINF1, SLPI, SMOC2, SSC5D, TF, THBS3, THBS4, TIMP1, TIMP3, TKT, TNC, TNFRSF11B, TNXB, TPI1, TUBA1B, TUBB4B, UGP2, VCAN, VIM, XYLT1, YWHAE

Column: elife-64940-supp4.xlsx-Sheet18-gene
Genes (168): A1BG, ACO2, AFM, ALDOC, AMBP, ANOS1, APOB, APOC2, APOE, APOH, ATP5F1A, ATP5F1B, AZGP1, C2, C3, C4B, C4BPA, C5, C6, C7, C8A, C8B, C8G, C9, CA3, CALU, CBR1, CCL18, CD5L, CFH, CFI, CHAD, CHRDL2, CKB, CKM, CKMT2, CLEC3A, CLSTN1, CLTC, CNMD, COL11A1, COL12A1, COL14A1, COL15A1, COL1A2, COL2A1, COL5A1, COL5A2, COPA, CTSD, DES, DKK1, DSC3, EEA1, EMILIN3, ENPP2, EPYC, F13A1, F2, FBN1, FBN3, FGA, FGB, FGG, FHL1, FNDC1, FRZB, GC, GPLD1, GTF3C4, H1-2, H1-5, HHIPL2, HNRNPK, HP, HPR, HRG, HSPA1B, HSPA9, HSPB1, HTRA1, IDH2, IGL, IGLL5, ITGAV, ITIH1, ITIH2, ITIH4, ITIH5, JCHAIN, KLKB1, KNG1, KRT14, KRT19, KRT8, LAMA5, LAMC1, LBP, LECT2, LGALS1, LGALS3, LGALS3BP, LOX, LRG1, LYZ, MATN2, MATN3, MB, MDH2, MMP2, MYH1, MYH2, MYL11, MYL3, NID2, NME2, ORM1, ORM2, PGLYRP2, PLG, PLTP, PON1, POSTN, PREP, PROS1, PTN, PYGM, RNASE3, RPL11, RPLP2, RPS16, RPS19, RPS20, RPS9, S100A1, S100A10, S100A9, SAA4, SCUBE1, SEMA3A, SERPINA6, SERPINC1, SERPIND1, SERPINF2, SFPQ, SLIT3, SLPI, SSC5D, TAGLN2, TF, THBS3, TKT, TNC, TNFAIP6, TNFRSF11B, TNNC1, TNNC2, TNNI1, TNNT1, TNNT3, TPM1, TTR, TUBB4B, UGP2, VCAN, VIT, VTN, XYLT1

Column: elife-64940-supp4.xlsx-Sheet19-gene
Genes (59): AHSG, ANGPTL4, ANPEP, APCS, APOA2, APOC1, APOC3, APOM, ARID1A, BLVRB, BMP1, BMP3, C1QA, C1QC, C4A, CAV1, CCN1, CCN6, CD14, CFHR2, CLSTN2, CPB2, CPN2, CRP, DEFA3, ENO3, F11, F12, F13B, F5, F9, FAP, GAA, GALNT16, GNLY, HABP2, HEXB, HGFAC, HNRNPA3, HOXD1, IGFALS, LTBP1, MASP2, MFAP4, MST1, PAPSS2, PKP1, PTGDS, RPS3, SCUBE3, SERPINA10, SERPINA4, SERPINA7, SHBG, SRPX, UBXN10, WIF1, XIRP1, ZG16

Column: elife-64940-supp4.xlsx-Sheet20-gene
Genes (24): A2M, ALB, ANXA2, APOA1, APOA4, CAVIN1, CD109, COL11A2, COL3A1, COL6A1, COL6A2, COL6A3, CYTL1, ECM1, HPX, HSPG2, IL17B, PRDX1, PRG4, SERPINF1, TIMP3, TNXB, TUBA1B, VIM

Column: elife-64940-supp4.xlsx-Sheet21-gene
Genes (169): A1BG, ACADVL, AFM, AHNAK, AKR1C3, ALB, ALDH1A1, ALDOA, ALDOC, AMBP, ANOS1, ANXA2, ANXA4, APCS, APMAP, APOB, APOC1, APOC3, APOE, APOH, APOL1, ASPN, AZGP1, BTD, C2, C3, C4A, C4BPA, C5, C6, C7, C8A, C8B, C8G, CA3, CAPZB, CASQ1, CAVIN1, CBR1, CD14, CD5L, CD9, CDH1, CDK17, CFHR1, CFI, CKM, CNMD, COL14A1, COL8A1, COL9A1, CPB2, CXCL12, DARS1, ECM1, EHD2, EMILIN3, ENO3, EPYC, ERP44, ESD, F12, F13A1, F2, FABP3, FBXO2, FGA, FGB, FGG, FHL1, FRZB, GC, GLUD1, GMFB, GRN, H1-0, H1-5, H3-3A, HAPLN3, HP, HPR, HRG, HSP90AB1, HSPA13, HSPA1B, HSPA9, HSPB1, HYAL1, IGFALS, IGL, IL17B, IQGAP1, ITGAV, ITIH1, ITIH3, ITIH4, JCHAIN, KLKB1, KRT14, LBP, LDHB, LECT2, LGALS3BP, LOX, LPL, LRG1, MB, MDH2, MGAT1, MMP2, MYH1, MYH2, MYL1, MYL11, MYL2, MYL3, MYLK, MYOZ1, NEO1, NIBAN2, NPM1, ORM1, ORM2, PAPOLA, PDLIM5, PGLYRP2, PLG, PON1, POSTN, PPIC, PSMA7, PTN, PYGM, RCN1, RNASE3, RPLP2, RPS9, S100A1, S100A6, SCUBE1, SERPINA10, SERPINA6, SERPIND1, SERPINF1, SERPINF2, SHBG, SLIT3, SLPI, SOD1, SOD2, SPON1, SSC5D, TF, TKT, TNC, TNFAIP6, TNNC2, TNNT1, TNNT3, TTR, TUBA1B, TUBB4B, TUFM, UGP2, VDAC1, VEGFA, VIT, VTN, YWHAG

Column: elife-64940-supp4.xlsx-Sheet22-gene
Genes (50): AHSG, ANGPTL4, ANPEP, APOA2, APOM, ARID1A, ATP6AP2, BLVRB, BMP3, C1QB, C1QC, CAV1, CAVIN3, CCL21, CDH13, CFHR2, CLSTN2, CPN2, DKK1, EZR, F10, F13B, F9, FAP, FBLN2, FBLN5, FIBIN, GDF6, GPLD1, HABP2, HNRNPK, IL1RAP, ITGB1, KERA, KNG1, LCP1, LTBP1, LTBP3, MDK, MYO1C, PKP1, RAB7A, SERPINA4, SERPINA7, SERPINB1, SRPX, SRSF1, SULF2, TMEM198, UNC80

Column: elife-64940-supp4.xlsx-Sheet23-gene
Genes (49): A2M, APOA1, APOA4, C9, CD109, CHAD, CLEC3A, CLU, COL11A1, COL11A2, COL12A1, COL15A1, COL2A1, COL3A1, COL5A1, COL5A2, COL6A1, COL6A2, COL6A3, DSC3, ENPP2, FBN1, FN1, FNDC1, HHIPL2, HPX, HSPG2, HTRA1, IGLL5, ITIH2, ITIH5, KRT19, KRT8, LGALS3, LOXL2, MATN2, MATN3, NID2, PEBP1, PRG4, QSOX1, SERPINA5, SERPINC1, SERPINE1, THBS3, TIMP3, TNXB, VIM, XYLT1

Column: elife-64940-supp4.xlsx-Sheet24-gene
Genes (154): A1BG, A2M, AAMDC, ABI3BP, AFM, AHSG, AKAP12, ALB, ALDH2, ANG, ANKRD2, AOC2, APCS, APOA1, APOA2, APOB, APOC3, APOE, APOH, ARHGAP1, C1QC, C2, C4BPA, C5, C7, C8A, C8G, C9, CAPN1, CAPN2, CAST, CAVIN1, CCT5, CD14, CD163, CDK17, CFH, CFI, CHAD, CKM, CKMT2, CLEC3A, CNMD, CNN1, CNPY2, COL11A2, COL14A1, COL2A1, COL5A2, COL6A1, COL6A2, COL6A3, COL9A1, CPB2, CRLF1, CYFIP1, DHX9, ECM1, EFEMP1, EIF2S1, EMILIN3, ENO3, ENPP2, EPHX1, ESYT1, ETFB, F12, F13B, F2, FABP4, FGA, FGB, FGFBP2, FGG, FKBP10, FKBP7, FNDC1, GATD3, GC, GPD1, H3-3A, HHIPL2, HOXD1, HP, HPR, HPRT1, HPX, HRG, IGFALS, IGLL5, IL17B, INHBA, ITGAV, ITIH1, ITIH2, ITIH3, KERA, KLKB1, KNG1, KRT14, KRT5, LAMA5, LAMB2, LAP3, LBP, LECT2, LRG1, LTF, MMP2, MPO, MYADM, MYL11, MYL3, MYLK, NAMPT, NAP1L1, NES, ORM1, ORM2, OXCT1, PGLYRP2, PGRMC1, PIGR, PLIN4, PLTP, PODN, POFUT2, PON1, PRDX3, PRG4, PROS1, PSMB6, ROCK2, RPL10, SERPINA10, SERPINA4, SERPINA6, SERPINC1, SERPIND1, SERPINF2, SPARC, SPP1, TF, TIMP3, TKFC, TNFAIP6, TNMD, TNXB, TTR, UBXN10, VARS1, VCAN, VIT, XPNPEP1

Column: elife-64940-supp4.xlsx-Sheet25-gene
Genes (51): ANOS1, ANPEP, APOC2, BMP1, C1QA, C1RL, C4A, CCN1, CCN5, CD5L, CFHR1, CFHR2, CFHR5, CHID1, COL7A1, CPN1, CTSF, CTSZ, ERO1A, F10, F11, F9, FAM20C, FAP, FCN3, GALNT16, GBA1, GDF10, GPLD1, HABP2, IL1RAP, LMAN1, NTN1, P3H1, PAPOLA, PPT1, PRTN3, PTPRS, RAB14, SAA4, SCUBE3, SERPINA7, SHBG, SOST, SPP2, SULF2, TNNI2, TPP1, TPSAB1, UNC80, XIRP1

Column: elife-64940-supp4.xlsx-Sheet26-gene
Genes (10): APOA4, BGN, C6, C8B, COL1A1, FBN1, ITIH4, PLG, POSTN, VTN

Column: elife-64940-supp4.xlsx-Sheet27-gene
Genes (165): A1BG, ABI3BP, ACO1, AHSG, AK3, ANKRD2, AOC2, APCS, APOA4, APOB, APOE, APOL1, ATP5F1D, ATP5PD, BASP1, C1QBP, C1QC, C2, C4A, C4BPA, C5, C6, C8A, C8B, C9, CAPN1, CAPZB, CAT, CCT2, CCT6A, CD163, CFP, CHAD, CKMT2, CLEC3A, CMPK1, CNDP2, COL11A1, COL11A2, COL28A1, COL2A1, COL9A1, CPN2, CTSB, CYRIB, DEFA3, DLST, DMD, DPYD, DYNC1H1, ECM1, EIF2S1, ERAP1, ETFB, F13A1, F13B, F2, F5, FABP4, FABP5, FAM162A, FLNB, FLNC, GLUD1, H3-3A, HABP2, HADHB, HHIPL2, HINT1, HLA-DRA, HOXD1, HP, HPR, HSPA9, IL17B, IL1RAP, ITGAV, ITIH2, ITIH4, ITIH6, KCTD12, KLHL41, KRT19, KRT5, LAMB2, LDB3, LMNB1, LOXL2, LOXL3, MAP1B, MARCKS, MATN3, MGP, MMP2, MVP, MYBPC2, MYH4, MYOF, MYOM1, MYOM2, MYOM3, MYOZ1, NEB, NES, OGDH, ORM2, PADI2, PDHA1, PDLIM5, PEA15, PGLYRP2, PHB1, PHPT1, PIGR, PLA2G2A, PLEC, PLG, PLTP, PON1, POSTN, PPBP, PTGES3, ROCK1, RPL5, RPS21, RRBP1, S100A9, SAA1, SBSPON, SCUBE1, SDHA, SDHB, SEPTIN11, SERPINA7, SERPIND1, SERPINH1, SH3BGR, SLC1A5, SLIT3, SPARC, SPON1, SPTA1, SPTAN1, SRL, STIP1, SYNCRIP, TCAP, TLN1, TMOD4, TNFAIP6, TNMD, TNNI2, TNNT1, TNXB, TPM4, TPSAB1, TSN, TXNDC5, UQCRC1, VAT1, VCAN, VDAC1, VIT, VTN, WDR1

Column: elife-64940-supp4.xlsx-Sheet28-gene
Genes (69): ADD1, ANOS1, ARL6IP5, ATIC, ATP5PB, ATP6V1A, ATP6V1B2, B2M, CDC37, COPB2, CORO1B, CORO1C, CRK, CRKL, CYB5R1, DAB2, DBN1, DNM2, DUT, DYNC1I2, DYNLRB1, EFHD2, EIF2S3, EPHX1, ETFA, GDF10, GMFG, GPNMB, HARS1, HMOX1, HSPE1, LAMP2, LRRC17, LSM2, MPST, NDUFS1, NDUFS4, NEXN, NPC2, NTN1, OXCT1, PGRMC1, PPT1, PSMC3, PUF60, RNASE2, RPL19, RTN4, RUVBL2, S100A6, SCUBE3, SEC13, SEC22B, SEC31A, SF3A1, SFRP2, SNRPD1, SPP2, SRM, STXBP3, SULF2, TMEM198, TMOD1, TPP1, TPR, TXNRD1, TYMP, VDAC2, YWHAH

Column: elife-64940-supp4.xlsx-Sheet29-gene
Genes (188): A1BG, A2M, ACAA2, ACO2, ADH1B, AFM, AHSG, AK3, AMBP, ANOS1, ANPEP, ANXA1, ANXA4, AOC2, APCS, APOA2, APOC1, APOC3, APOH, APOM, ATP5F1D, ATP5PO, B4GAT1, BASP1, BCAM, BIN1, BMP3, C1QBP, C4BPA, C7, C8A, C8G, CALU, CAPN1, CAPN3, CAST, CCT6A, CD14, CD163, CD5L, CFHR1, CFI, CHAD, CHRDL2, CKM, CLSTN1, COL6A1, COL6A2, COL9A1, COL9A3, CORO1B, COX4I1, COX6B1, CPB2, CRLF1, CXCL12, CYRIB, DDAH2, DDB1, DDX1, DLST, DPP4, DYNC1H1, EEF1A2, EPHX1, EPYC, ERAP1, ETFB, F12, F13A1, FABP4, FBXO2, FGFBP2, FHL3, FKBP1A, FSTL3, GC, GPX1, HADH, HADHA, HADHB, HHIP, HOXD1, HPX, HRG, HSPA4, HSPD1, IAH1, IGFALS, IGL, ITGAV, ITIH1, ITIH2, ITIH3, JCHAIN, KCTD12, KERA, KLHL41, KLKB1, KNG1, KRT1, KRT16, KRT19, KRT5, KRT6C, KRT8, KRT9, LBP, LGALS3BP, LMAN2, LMCD1, LOXL2, LRG1, LTBP1, LYZ, MARCKS, MATN4, MELTF, MMP2, MPO, MPZ, MVP, MYBPC2, MYH1, MYH3, MYH7, MYLK, MYOM1, NEO1, OGDH, ORM2, PAPSS2, PDHB, PFKM, PGLYRP2, PHPT1, PLG, PODN, POFUT2, PON1, PRDX3, PRPH, PSME1, RNASE3, RNASE4, RNASET2, RPL11, RPL5, RPS2, S100A1, S100A6, SAA4, SEC31A, SEMA3A, SEPTIN11, SERPINA10, SERPINA4, SERPINA5, SERPINA6, SERPINC1, SERPIND1, SERPINF1, SERPINF2, SH3BGRL, SLIT3, SLPI, SNX2, SNX3, SRL, SRSF7, SSC5D, STIP1, TCP1, TMOD4, TNFRSF11B, TNNI2, TOR1B, TPM4, UQCRB, UQCRC1, UQCRC2, UQCRFS1, VEGFA, VIT, VTN, VWF, WDR1, XYLT1

Column: elife-64940-supp4.xlsx-Sheet30-gene
Genes (28): APOF, ARID1A, CLSTN2, CORO1A, DEFA3, FCN2, GNLY, HLA-A, HLA-B, IFITM3, IGFBP2, IL11, LPA, MASP1, MASP2, MMRN2, MYDGF, NTN1, RARS1, RPL8, SCUBE3, SNX6, SPP2, TMEM198, TPR, TPSAB1, TRIM72, XIRP1

Column: elife-64940-supp4.xlsx-Sheet31-gene
Genes (85): ABI3BP, ACAN, ALB, ANG, APOA1, APOA4, APOB, APOE, AZGP1, C2, C3, C4B, C5, C6, C8B, C9, CAPS, CD109, CD9, CFB, CFH, CILP2, CLEC3A, CNMD, COL11A1, COL11A2, COL15A1, COL1A2, COL2A1, COL3A1, COL5A1, COL5A2, COL8A1, DCN, DSC3, ECM1, ECM2, EMILIN1, EMILIN3, ENPP2, F2, FBN1, FGA, FGB, FGG, FNDC1, FRZB, GPC1, HAPLN1, HAPLN3, HHIPL2, HP, HSPG2, IGFBP7, IGLL5, IL17B, ITIH4, ITIH5, KRT14, LDHA, LECT2, LOX, LPL, LTBP4, MATN2, MATN3, NES, ORM1, PCOLCE, PGAM1, PLTP, POSTN, PYGB, RCN3, RNASE1, SCUBE1, SERPINA1, SERPINA3, SPARC, SPP1, TF, THBS3, TNXB, TTR, VCAN

Column: elife-64940-supp4.xlsx-Sheet32-gene
Genes (129): A1BG, ADD3, AHSG, AKAP12, AKR1C3, ALDOC, AMBP, ANGPTL7, ANXA4, APCS, APMAP, APOA2, APOC1, APOC2, APOM, ATP5PO, ATP6V1E1, AZGP1, BASP1, BTD, C2, C4BPA, C7, C8A, C8G, CALU, CAPN1, CASQ1, CAT, CAVIN1, CD14, CD5L, CFHR1, CLEC3A, CMPK1, CNMD, COL12A1, COL14A1, COL9A1, CPB2, CRISPLD1, DDAH2, DDX39B, ECH1, ECM1, EEA1, EFHD2, EHD2, EMILIN3, ENO3, ENPP2, EPHX1, F12, F13B, FBN1, GC, GOT1, GPLD1, GRN, HMGB1, HOXD1, HPR, IGFALS, IGLL5, ITGAV, ITIH1, JCHAIN, KLKB1, KNG1, KRT14, KRT19, KRT8, LAMA4, LAMA5, LBP, LDB3, LGALS3BP, LPL, LRG1, MANF, MATN3, MMP2, MPO, MRC1, MYBPC1, MYH1, MYL1, MYL11, MYL12A, MYL2, MYL3, MYOC, MYOZ1, OLFML1, ORM2, PAPOLA, PDLIM5, PGAM2, PHB2, PHPT1, POFUT2, POSTN, PYGM, RAC1, RPS2, S100A10, SBSPON, SEPTIN11, SERPINA10, SERPINA4, SERPINA6, SERPINF1, SLC25A4, SLPI, SSC5D, TAGLN, TNC, TNFAIP6, TNMD, TNNC1, TNNC2, TNNT1, TNNT3, TOR1B, TPM1, TPT1, VIT, VTN, XIRP1

Column: elife-64940-supp4.xlsx-Sheet33-gene
Genes (37): ANPEP, ARID1A, BCAT1, C1QA, C1QC, C4A, CCN1, CFHR2, CFHR5, CFP, CLSTN2, CPN1, CPN2, CRLF1, CRP, CTSF, F11, F9, FAM20C, FAP, GALNT16, GDF10, HABP2, HGFAC, IL1RAP, MGAT1, PTGDS, RAB14, SAA4, SCUBE3, SDHB, SERPINA7, SULF2, TMEM198, UBXN10, UNC80, WIF1

Column: elife-64940-supp4.xlsx-Sheet34-gene
Genes (71): A2M, ABI3BP, AFM, ALB, ANGPTL2, ANXA1, APOA1, APOA4, APOB, APOE, APOH, C3, C5, C6, C8B, C9, CAPS, CFH, CFI, CKB, CKM, CLU, COL11A1, COL11A2, COL15A1, COL1A2, COL2A1, COL5A1, COL5A2, COL6A1, COL6A2, COL6A3, F13A1, F2, FGA, FGB, FGG, FN1, FNDC1, HHIPL2, HP, HPX, HRG, HSPG2, HTRA1, IGL, IL17B, ITIH2, ITIH4, LECT2, LOX, MATN2, NID2, ORM1, PGLYRP2, PLG, PON1, PRG4, PYGB, SCUBE1, SERPINA1, SERPINC1, SERPIND1, SERPINF2, TF, THBS3, TNXB, TPI1, TTR, VCAN, VWA1

Column: elife-64940-supp4.xlsx-Sheet35-gene
Genes (89): A2M, ACTN3, AHSG, ALDH1A1, ANOS1, AOC2, AP2A2, APCS, APOC1, ARHGAP1, C4BPA, C5, C8A, C9, CAPN1, CAVIN1, CHI3L1, CKM, COL12A1, COL14A1, COL15A1, COL9A1, CPB2, CRISPLD1, CRP, CTNNB1, CTSC, DCTN1, DPYD, EEA1, ENO3, EPYC, F2, FGA, FGB, FGG, FLT1, FRZB, GC, GTF3C4, HBG1, HHIPL2, HP, HPX, HRG, IGLL5, IL17B, ITIH2, ITIH3, ITIH4, KRT19, KRT8, MBL2, MGAT1, MMP2, MYH4, MYH7, MYL12A, MYL3, MYO1D, MYOC, ORM1, PAPOLA, PFKM, PGLYRP2, PIGR, PLA2G2A, PON1, POSTN, PRKDC, PSMA2, PSMD1, PTGES3, SAA1, SAA4, SBSPON, SERPINA4, SERPIND1, SERPINF1, SERPINF2, SIL1, STXBP3, TNC, TNFAIP6, TNMD, TNNT1, TUBB, VIT, VTN

Column: elife-64940-supp4.xlsx-Sheet36-gene
Genes (15): AKAP9, ARID1A, B2M, BMP6, CCL21, F9, FAP, GALNT16, GDF10, GDF5, GPLD1, HABP2, IL11, SULF2, ZG16

Column: elife-64940-supp4.xlsx-Sheet37-gene
Genes (34): ANGPTL2, APOA1, APOA4, APOH, C3, C6, C8B, CLEC3A, CLU, COL11A1, COL11A2, COL1A2, COL2A1, COL5A2, COL6A2, ECM1, ENPP2, F13A1, FBN1, FN1, FNDC1, HSPG2, HTRA1, HTRA3, ITIH5, LAMA5, MATN2, MATN3, PLG, PRG4, SCUBE1, THBS3, TIMP3, TNXB

Column: elife-64940-supp5.xlsx-Sheet1-Unnamed_1
Caption: Figure 4—figure supplement 1L. As Y4 contains proteins involved in vascularity and inflammatory processes (**Supplementary file 5**)  Significantly enriched gene ontology (GO) terms associated with proteins expressed higher in all young or all aged discs
Genes (107): ABI3BP, ACAN, ANG, ANXA1, ANXA2, ANXA4, ANXA5, ATRN, BGN, CALU, CAPS, CAVIN1, CCL18, CD109, CD9, CHAD, CHRDL2, CILP2, CKB, CKM, CLEC3A, CLSTN1, CNMD, COL11A1, COL11A2, COL12A1, COL14A1, COL15A1, COL1A2, COL2A1, COL3A1, COL5A1, COL5A2, COL6A1, COL6A2, COL6A3, COL8A1, CYTL1, DSC3, ECM2, EHD2, EMILIN1, EMILIN3, ENPP2, FBN1, FGFBP2, FMOD, FNDC1, FRZB, GNAS, GNB1, GPC1, HAPLN1, HAPLN3, HHIPL2, HP, HSPG2, IGFBP7, IL17B, ITGAV, ITIH5, KRT14, KRT19, KRT8, LAMA5, LDHA, LECT2, LGALS3, LOX, LOXL2, LOXL3, LTBP4, LYZ, MATN2, MATN3, MELTF, NID2, PCOLCE, PFKP, PGAM1, PGM1, PKM, PRDX1, PYGB, RCN1, RCN3, RNASE4, S100A1, SCUBE1, SERPINA5, SLPI, SPARC, SPP1, SSC5D, TGFBI, THBS3, TNC, TNXB, TPI1, TUBA1B, UGP2, VASN, VCAN, VIM, VWA1, XYLT1, YWHAE

Column: elife-64940-supp5.xlsx-Y2-Unnamed_1
Genes (169): ACO2, ACTG1, ACTN1, ACTN4, AHNAK, AK1, AMBP, ANXA1, ANXA2, ANXA4, ANXA5, ANXA6, ANXA7, AOC2, APEX1, APOC3, APOL1, ARF1, ARF4, ASPN, ATP5F1A, ATP5F1B, BGN, BPGM, C4A, CA1, CA2, CALM3, CALR, CAP1, CAPZA2, CAT, CD81, CDSN, CFD, CFL1, CILP, CILP2, CLIC1, COL12A1, COL14A1, COL1A1, COL4A2, COL6A1, COL6A2, COL6A3, COMP, CTSD, CTSG, CYB5R3, DCN, DDOST, DEFA3, DPYSL2, DPYSL3, DSG1, EIF4A1, F11, F12, F13A1, FBLN1, FLNA, FMOD, FSCN1, GAPDH, GDI2, GNAI2, GOT1, GPI, GSTP1, H1-5, H2AC20, H2AZ2, H2BC13, H4C1, HBA1, HBB, HBD, HBG1, HNRNPA1, HNRNPA2B1, HNRNPC, HSP90AA1, HSP90B1, HSPA1B, HSPA8, HSPB1, HUWE1, IDH2, IQGAP1, ITIH1, KRT2, KRT9, LAMA2, LAMA4, LAMB2, LAMC1, LMNA, LMNB2, LOX, LUM, MAMDC2, MATN2, MFGE8, MMP3, MPZ, MSN, MYH9, MYL12A, MYL6, NES, NID1, NT5E, NUCLEOLIN, OGN, PAPPA, PDIA3, PDIA6, PFN1, PGLS, PKM, PLS3, PPIA, PRDX2, PRELP, RAB1A, RAP1B, RPL18, RPL3, RPS21, RPS27A, RPS3, RPS8, SBSPON, SDCBP, SDHA, SELENBP1, SERPINA7, SERPINB1, SERPINB6, SERPINF1, SERPINH1, SH3BGRL3, SKP1, SND1, SOD1, SPARC, SPTAN1, SPTBN1, SRPX2, TAGLN, TAGLN2, TFG, TGFBI, THBS1, THBS2, THBS4, TPM4, TUBA1B, TUBB, UBA1, VAT1, VCL, VCP, VWA1, XRCC6, YWHAE, YWHAQ, YWHAZ

Column: elife-64940-supp3.xlsx-Sheet_1-gene
Caption: discs, we performed a series of comparative analyses (Figure 4C; Figure 4—figure supplement 1A–H; **Supplementary file 3**)  Differentially expressed proteins (DEPs) among pairs of sample groups within the 33 aged static spatial disc profiles
Genes (109): A2M, ACTA2, ACTG1, ACTN4, AHNAK, AK1, ANGPTL4, ANXA1, ANXA2, ANXA4, ANXA5, ANXA6, ARF1, ARHGDIA, ATP5F1A, ATP5F1B, ATRN, BLVRB, C1S, CA1, CALM3, CALR, CAP1, CAPG, CAT, CAVIN1, CFHR2, CFL1, CHI3L2, CLIC1, COL12A1, COL1A1, COL6A1, COL6A2, COL6A3, CRYAB, CTSD, DSTN, EEF1A1, EEF2, ENO1, FBN1, FLNA, FSCN1, GAPDH, GDI2, GPI, GSTP1, H1-2, H2AC20, H2BC13, HBA1, HBB, HBD, HNRNPA2B1, HSP90AA1, HSP90AB1, HSP90B1, HSPA1B, HSPA5, HSPA8, HSPG2, IQGAP1, LAMA5, LDHB, LMNA, LOX, MAMDC2, MSN, MYH9, NID2, P4HB, PARK7, PDIA3, PDIA6, PEBP1, PFN1, PGK1, PKM, PLEC, PLS3, PPIA, PRDX1, PRDX2, PRDX6, RBP4, RNH1, RPS27A, S100A4, S100A9, SELENBP1, SERPING1, SOD1, TAGLN2, THBS4, TKT, TNXB, TPI1, TPM3, TUBA1B, TUBB4B, UBA1, UGP2, VASN, VCP, VIM, YWHAE, YWHAQ, YWHAZ

Column: elife-64940-supp3.xlsx-Sheet2-gene
Genes (221): ACO2, ACTN1, ACTN2, ADH5, ADSS1, AGL, AK3, AKR1A1, AKR1B1, ALDH2, ALDOA, ALDOC, ANKRD2, ANP32A, AOC3, AP3B1, APOM, ARHGAP1, ARHGDIB, ARPC1B, ASPN, ATP5F1D, ATP5PD, BASP1, CA2, CA3, CANX, CAPN1, CAPN3, CAPZA1, CAPZA2, CAPZB, CBR1, CCT6A, CCT8, CD163, CD44, CD5L, CFL2, CKM, CKMT2, CLTC, COL14A1, COL4A1, COL4A2, CSTB, CTSB, CTSG, CTSZ, CYB5R3, DCTN2, DES, DMD, DNASE1L3, DPYSL2, DPYSL3, EEF1A2, EHD2, EIF2S1, EIF4G1, EIF5A, ENO3, EPYC, ERAP1, ESD, F13B, FABP3, FABP4, FABP5, FBLN1, FH, FHL1, FLNB, FLNC, GLUD1, GPD1, HADHB, HDGF, HINT1, HNRNPA1, HNRNPA3, HNRNPK, HNRNPL, HNRNPM, HNRNPU, HSD17B10, HSPA9, HSPB1, HTRA3, IDH1, IDH2, IGFALS, INHBA, KLHL41, LAMA4, LAMB1, LAMB2, LAMC1, LCP1, LDB3, LGALS1, LGALS3BP, LMNB2, LNPEP, LRRC59, MB, MDH1, MDH2, MMP1, MPO, MVP, MYBPC1, MYBPC2, MYH1, MYH10, MYH11, MYH2, MYH4, MYH7, MYL1, MYL11, MYL12A, MYL2, MYL3, MYL6, MYL6B, MYOC, MYOF, MYOM1, MYOZ1, NAP1L1, NEFH, NEO1, NID1, NME2, NUCLEOLIN, OLFML1, PAICS, PCBP1, PDHA1, PDIA4, PDLIM5, PEA15, PGD, PHB1, PLIN3, PON3, POSTN, PREP, PRG4, PROS1, PSMA7, RAB7A, RAN, RPL10, RPL12, RPL13A, RPL27, RPL31, RPL4, RPLP2, RPS11, RPS15A, RPS19, RPS20, RPS26, RPS3, RPS4X, RPS8, RPS9, RPSA, RRBP1, S100A10, SEC23A, SEPTIN7, SERPINA4, SERPINA6, SERPINA7, SERPINB1, SERPINE1, SERPINH1, SET, SH3BGRL3, SHMT2, SLC1A5, SLC25A4, SNX9, SOD2, SPON1, SPTAN1, SRL, SRPX, SRSF1, SRSF7, ST13, STIP1, SYNCRIP, TAGLN, THBS1, THUMPD1, TIMP3, TLN1, TMOD4, TNC, TNFAIP6, TNNC2, TNNI1, TNNI2, TNNT1, TNNT3, TPM1, TPM2, TPM4, TPSAB1, TPT1, TRIM72, TUBB, UBE2N, UQCRC1, VCL, VDAC1

Column: elife-64940-supp3.xlsx-Sheet_3-gene
Genes (42): AARS1, AHCY, AIFM1, ARL3, ATP2B4, ATP6V1A, CD47, CIRBP, DBI, DPYD, EIF3B, EPB41L2, G6PD, GLRX, GPX1, GSTM2, HLA-A, KPNB1, LAMP1, MARCKS, NACA, PARVA, PDAP1, PGLS, PPP1CB, PRTN3, PSMD1, PSME1, RNASE2, RPS17, RPS2, RPS24, RPS25, RPS7, SFRP2, SH3BGRL, SNX3, TCP1, TPD52L2, TXNL1, WIF1, YBX1

Column: elife-64940-supp3.xlsx-Sheet4-gene
Genes (168): ACO2, ACTN1, ADSS1, AFM, AGL, AK3, AKR1A1, ALDH2, ALDOA, ALDOC, AP3B1, ARHGAP1, ARHGDIB, ASPN, ATP5F1D, ATP5PD, BASP1, CA3, CALR, CAP1, CAPN3, CAPZA1, CAPZA2, CAPZB, CBR1, CCT6A, CD163, CD44, CKM, CKMT2, CLTC, COL12A1, COL14A1, COL4A2, CSTB, CTSG, DCTN2, DMD, DNASE1L3, DPYSL2, DPYSL3, EHD2, EIF2S1, ENO3, EPYC, ERAP1, ESD, FABP3, FABP4, FABP5, FAM184B, FBLN2, FH, FHL1, FLNB, GLO1, GLUD1, GPD1, H1-5, HBA1, HNRNPA2B1, HNRNPK, HSPA9, HSPB1, IDH2, IGFALS, INHBA, LAMA4, LAMB1, LAMB2, LAMC1, LDB3, LGALS1, LGALS3BP, LNPEP, MAMDC2, MB, MDH2, MMP1, MPO, MYBPC2, MYH1, MYH10, MYH11, MYH4, MYL1, MYL11, MYL12A, MYL3, MYL6, MYL6B, MYOM1, MYOZ1, NEFH, NID1, NME2, OBSCN, OGDH, PDLIM5, PFN1, PLEC, PLIN3, PLS3, POFUT2, PON1, PON3, PREP, PRG4, PTN, RAN, RPL10, RPL12, RPL3, RPL31, RPL4, RPLP2, RPN2, RPS11, RPS16, RPS18, RPS20, RPS26, RPS3, RPS9, RRBP1, SELENBP1, SERPINA4, SERPINB1, SERPIND1, SERPINF2, SERPINH1, SET, SFPQ, SH3BGRL3, SHMT2, SLC25A4, SNX9, SOD1, SOD2, SPON1, SPTAN1, SRSF7, ST13, STIP1, TAGLN, TAGLN2, TLN1, TNC, TNFAIP6, TNNC1, TNNC2, TNNI1, TNNI2, TNNT1, TNNT3, TNXB, TOR1B, TPM1, TPM2, TPM4, TPSAB1, TPT1, TUBB, TXN, UBA1, UQCRC1, VCL, VDAC1

Column: elife-64940-supp3.xlsx-Sheet5-gene
Genes (21): AHCY, ASAH1, ENPP1, H1-10, HNRNPA3, HNRNPD, MDK, MIF, MYO1C, NSFL1C, OLFML3, PLCD1, PRTN3, RPL9, RPS5, RRAS, S100A8, SEPTIN7, SH3BGRL, SRPX, TPPP3

Column: elife-64940-supp3.xlsx-Sheet6-gene
Genes (83): A2M, ACTG1, ACTN4, AHNAK, ANXA1, ANXA2, ANXA4, ANXA5, ANXA6, ATP5F1A, ATP5F1B, ATRN, BGN, BLVRB, CA1, CAT, CAVIN1, CD5L, CFD, CFL1, CHI3L2, COL1A1, COL6A1, COL6A2, COL6A3, CRTAC1, CTSB, CTSD, ECM1, EEF1A1, ENO1, FBN1, FLNA, FMOD, FSCN1, GAPDH, GPI, GSTP1, H1-2, H2AC20, H2BC13, H4C1, HBB, HBD, HSP90AA1, HSP90AB1, HSP90B1, HSPA1B, HSPA8, HSPG2, IQGAP1, LMNA, LOX, MATN2, MYH9, P4HB, PARK7, PEBP1, PGK1, PKM, PPIA, PRDX1, PRDX2, PRELP, RBP4, RNH1, RPS27A, RPS8, S100A4, S100A9, SERPINE1, SERPING1, THBS1, THBS4, TKT, TPI1, TPM3, TUBA1B, TUBB4B, VCP, VIM, YWHAE, YWHAZ

Column: elife-64940-supp3.xlsx-Sheet7-gene
Genes (101): ACADVL, ACO2, ACTN3, ADH5, ANKRD2, ANP32A, AOC3, AP1B1, APOB, ARHGAP1, ARHGDIB, ARPC1B, ATP5PD, C1QA, CA2, CA3, CANX, CAPN1, CAPZA1, CAPZA2, CAVIN3, CD163, CFL2, CKMT2, CNDP2, CNN1, COL4A1, COPB2, CYB5R3, DYNC1H1, EEF1A2, EIF2S1, EIF5A, ENO3, ESD, F5, FABP5, FAM184B, GLUD1, GPD1, HADHB, HDGF, HDLBP, HINT1, HLA-DRB1, HNRNPA3, HNRNPL, HNRNPU, HSD17B10, HSPA2, KLHL41, KRT5, LCP1, LDB3, LGALS3BP, LRRC59, MYDGF, MYH7, MYL11, MYL12A, MYL2, MYL6, MYOC, MYOF, MYOM1, NAP1L1, OLFML1, PAICS, PDHA1, PEA15, PGD, PHB1, PLEC, POSTN, RAB7A, RPL13A, RPL27, RPN1, RPS15A, RPSA, RRBP1, SAA4, SEC23A, SEPTIN7, SERPINB1, SFPQ, SPON1, SPTAN1, SRPX, ST13, SYNCRIP, THUMPD1, TMOD4, TOR1B, TPM1, TPM2, TPM4, TPSAB1, TUBB, VIT, XRCC6

Column: elife-64940-supp3.xlsx-Sheet9-gene
Genes (15): A1BG, ALB, APOA2, APOB, APOH, C8G, CFH, CFI, F12, F2, GC, HP, HPX, ORM1, ORM2

Column: elife-64940-supp3.xlsx-Sheet10-gene
Genes (5): ADAMTSL2, BMP6, CPN1, IL11, ISM2

Column: elife-64940-supp3.xlsx-Sheet11-gene
Genes (65): AFM, AHSG, ANGPTL7, ANOS1, AOC2, APCS, APOA1, APOA4, APOE, APOM, ATP5PD, AZGP1, BTD, C2, C4BPA, C5, C6, C7, C8A, C8B, C9, CD5L, CORO1B, EPYC, FGA, FGB, FGG, HABP2, HBA1, HPR, IGFALS, ITIH1, ITIH2, ITIH4, JCHAIN, KLHL41, KLKB1, KNG1, KRT10, KRT14, KRT5, KRT6C, LBP, LCAT, LRG1, MYH2, OLFML1, PFKM, PGLYRP2, PLG, PLTP, POFUT2, PON1, PREP, PTGES3, SERPINA6, SERPINA7, SERPINC1, SERPIND1, SERPINF2, SOD2, TF, TTR, TUBB2A, VTN

Column: elife-64940-supp3.xlsx-Sheet12-gene
Genes (144): AAMDC, ACAA2, ACAN, ADSS1, AHNAK2, AKAP12, ALDH1A1, ALDH1L2, APCS, APOA1, APOA4, APOC3, APOE, APOL1, APOM, ARF6, ARID1A, ATP5PD, BASP1, C1QA, C1QB, C3, C7, C9, CAPN13, CAPN3, CASQ1, CCL14, CD163, CD5L, CES1, CFHR1, CFHR2, CHAD, CHRDL2, CLEC3A, CNMD, COL11A1, COL11A2, COL2A1, COL4A1, COX4I1, CXCL12, DDX42, DECR1, DES, DLST, DMD, DNASE1L3, EDIL3, ENO3, EPYC, ESYT1, ETFA, F13B, FBLN1, FBXO2, FCN3, FGA, FGFBP2, FGG, FH, FLNC, GATD3, GOT1, GPX1, GTF3C4, HADH, HADHB, HAPLN1, HHIPL1, HRG, HS3ST3B1, HSPE1, HTRA3, IGFALS, INHBA, ITIH1, ITIH2, ITIH3, ITIH4, KLHL41, KLKB1, LDB3, LYZ, MATN4, MELTF, MFAP4, MMP2, MYBPC2, MYH1, MYH2, MYH3, MYH4, MYL1, MYL11, MYL2, MYL3, MYOZ1, NDUFS1, NEFH, NUCKS1, OGDH, PDGFD, PDHB, PDLIM3, PDLIM5, PFKM, PGLYRP2, PHB2, PLG, PLTP, PMM2, POFUT2, PON1, POSTN, PREP, PROS1, PSMA2, PSMB6, RPL5, RPS7, RYR1, SBSPON, SERPINA6, SERPINA7, SERPINF1, SERPINF2, SLPI, SOST, SRL, TCEAL3, TNFRSF11B, TNNC1, TNNI1, TNNT1, TOR1B, TPM1, TTR, UQCRB, UQCRC1, UQCRC2, VTN, VWF

Column: elife-64940-supp3.xlsx-Sheet13-gene
Genes (20): ADAMTSL2, ADIPOQ, CKMT2, CNN1, CPN1, FCN2, IFITM3, IGFBP2, ISM2, LPA, MASP1, MASP2, MYDGF, NRP1, PEPD, PROCR, PROZ, RARS1, TRIM72, WARS1
